Paper: PMC10581437
Source: Rummagene, which extracts columns of genes from supplementary tables. Genes are given as human symbols even where the study used another organism, and not in the table's order.

Column: hyp-80-2386-s001.xlsx-Sheet_2_-_ROSI_vs_DMSO-Fig1B-Unnamed_6
Genes (414): MAPK8IP3 TBC1D10B ITGAV TMEM44 BCL6 CDK5RAP2 SLC52A2 TTF2 IKBKB ODC1 YY1AP1 EHD1 NAA10 CEP78 C1S GIT2 SLC39A6 WDR62 WRAP73 DICER1 TRAP1 MEN1 USP43 TINAGL1 CLSTN3 FIGNL1 DMD TWNK MKS1 KCNC4 DENND2B TEAD4 FCSK SHROOM3 TENT5B VCPKMT GOLGB1 CANX AHDC1 MBNL3 CRELD1 DLX5 FGFR2 KMT2C SLC13A3 HHAT PABPC4 MCFD2 WARS1 PTK2B DDX23 HEY1 MEX3B FILIP1L SNX10 SLC20A2 HNRNPC MAPKAP1 CIT BHLHE41 VEGFA INPPL1 MBD1 APOLD1 RARG ERMP1 HTRA2 NOL10 CSDE1 PIK3C2B MMP19 ADM2 NDST2 MGST3 RGMA U2SURP RCAN1 BAIAP3 SCRIB HPSE2 IFNAR1 DONSON SLC12A9 AGPAT1 MYSM1 SLC29A3 ALS2 ELP6 MTUS1 MFAP3 RNMT ACSL1 PANK1 TAF2 DHPS ERC1 WSB2 STBD1 TRPM6 NAGA HBS1L EIF3E PPP1R13B HAP1 IARS1 PTGFRN CNDP2 CTSV DGKZ ERGIC1 WDR26 ALG5 DGKD MTARC1 CAMK2D MPHOSPH10 RTTN GGA3 NOB1 TMEM237 PPIG CEP162 DIMT1 CDC42EP4 ERRFI1 SEMA6D CPS1 HELQ C4B PTPN6 CARHSP1 ZNF568 MYBBP1A NABP1 ESRRG MKNK1 ENOX2 H3-3B CAB39L PAM MPV17L2 ANKRD55 AKAP8L LIG4 TNFRSF1A MEIS2 PNRC2 ACO2 BIRC6 DMTF1 TTLL4 DPF2 STAT1 EIF2AK2 AP3D1 ACTN1 CHURC1-FNTB ALDH3A2 ST3GAL4 VEZF1 TRIM2 POLDIP3 PTMA OAS3 ANKRD46 COLQ CDH1 APAF1 BBS2 GMPR2 PLEC YWHAE AMFR ACAD8 STAT2 ADAM11 MKRN2 TLCD3A QTMAN PCDHA4 EFR3A PSEN1 CBLL1 G6PD TBC1D20 FZD3 JKAMP ZNF346 SLC9A1 SORBS2 NECAP2 TMBIM1 NDFIP2 INTS13 CHN2 THAP12 CYFIP2 SYBU TAF1D DEF8 ZNF548 DHX35 MCCC2 SNAP23 CCDC88A SMARCAL1 SKP2 SNX6 TLN1 TNK2 KIAA1143 ZNF780A TTC3 XPNPEP1 NFKBIA NR4A1 ZMYND11 SLC30A6 COQ8B DDX5 TMEM201 WDR45 RETREG1 SERPINB6 ANXA2 KRT7 FLNB TSC2 CUL7 ANKRD6 PCSK7 ZNF791 ABHD16A TTC39A GOLGA7 ZNF83 RABL2B WSCD1 TASOR2 RNF128 KPNA4 PPA2 FBXO21 MGAT4A SLC11A2 MYO9B OGT ALG10B NCSTN DNAJC7 UBASH3B HSD17B4 MAB21L3 ARHGAP30 ARHGAP12 NF1 MED12 CYB5B BCL9 TLK2 TEX15 CCDC82 KANK1 MEF2A UBAP2 GNS HTATIP2 PDIK1L LMBRD1 DHODH SPDYE13 NT5C2 PLEKHA1 CPT2 PMS2 LTBP1 CREB3L3 SMC4 MTR CSPP1 HMOX1 STAG2 NSMF NR1H3 MFAP3L FOXI3 CD164 IL13RA1 DGCR2 GPANK1 NUP98 PRX DDX41 ARHGAP28 PARP11 HELZ2 PIM1 ACSF2 PPP1R12B GRAMD2B MYO15B ATM RAB18 ZFPL1 TBC1D15 TUBGCP2 SEC61A1 MIEF2 PIGN PMP22 TMEM139 AFMID TGIF1 NPM1 CTNNB1 CCNL1 SMTN HPDL VLDLR KLF11 RPL19 ADGRG2 SNX9 WDR41 HDAC5 PIK3C2A WDR73 KBTBD8 CKMT1B NCF4 GPRC5A RELCH LRRC39 ZNF200 DENND2A MYO1C AP4B1 DARS2 KLF8 APTX SEPHS1 ID1 PTPRM VOPP1 ZNF682 GGPS1 SOWAHC PNKD UBE2T CCN1 ZNF281 GPSM1 SLC19A3 RPL26L1 ZFAND1 IRF9 CRTC3 GAS2L1 PDCD6IP VPS13D RPTOR PEPD FOXJ3 MTRF1L BSPRY FBXO7 GLRX5 PTBP1 NCKIPSD MTIF2 POMT1 ZFYVE27 CMTR1 POLD2 CTSB PHB1 FDPS PTK2 MACROD1 RUNDC3B CUL1 NR2F1 RAB2B OXA1L CALB2 PLEKHF2 RAD51AP1 DNAJC16 CHD1L SPG11 DNAH1 ZSWIM8 PREPL HSPA2 TPP1 IFT172 FAM13A ST3GAL5 GYG1 EXOSC8 ATF4 DSN1 DHCR7 DISP1 PHC1 EIF2AK3 SNAP47 TMC3 CSNK2A1 IP6K2 GAK MAP9 AKT1 CHD4
